Paper: PMC12663926 (part 5 of 8)
Gene lists read by software from the paper's tables and supplementary files (Rummagene). Names were converted to human gene symbols, whatever the organism studied; row order is not kept.

Column: NIHMS2135134-supplement-supplemental_dataset_5.xlsx-Dataset_S5-Unnamed_431
Genes (7): ATP5F1E, CD44, EIF4E2, HNRNPM, P3H4, PNPLA2, POU2AF2

Column: NIHMS2135134-supplement-supplemental_dataset_5.xlsx-Dataset_S5-Unnamed_432
Genes (8): ARRDC3, CCDC28B, HOPX, KCNMB2, LRRC32, PDIA4, RUNX2, SPCS3

Column: NIHMS2135134-supplement-supplemental_dataset_5.xlsx-Dataset_S5-Unnamed_433
Genes (8): AKR7A2, BDH2, CDKN1B, ENPP6, FILIP1L, GAS6, H1-2, PRDM1

Column: NIHMS2135134-supplement-supplemental_dataset_5.xlsx-Dataset_S5-Unnamed_434
Genes (8): CYSTM1, DPYS, GPSM2, MAFB, RNF7, SGIP1, TMEM144, UGCG

Column: NIHMS2135134-supplement-supplemental_dataset_5.xlsx-Dataset_S5-Unnamed_435
Genes (8): EGR1, ENDOD1, KIAA1755, LMO7, MCUR1, MRC2, STK17A, TNIP1

Column: NIHMS2135134-supplement-supplemental_dataset_5.xlsx-Dataset_S5-Unnamed_436
Genes (7): ARHGAP17, ARPC1B, ARPC3, CCND2, FAM3C, LY96, MMP19

Column: NIHMS2135134-supplement-supplemental_dataset_5.xlsx-Dataset_S5-Unnamed_437
Genes (8): ALDH1L2, EIF4A3, HEG1, NR4A1, POMP, SDC3, TPGS2, TWIST2

Column: NIHMS2135134-supplement-supplemental_dataset_5.xlsx-Dataset_S5-Unnamed_438
Genes (8): DCBLD2, FGFR1, GGCT, IRF1, JUND, SCARB2, TSHZ3, ZNF644

Column: NIHMS2135134-supplement-supplemental_dataset_5.xlsx-Dataset_S5-Unnamed_439
Genes (8): ARPC2, CALR, CCDC66, DTX3L, FKBP1A, H2AJ, LOX, SEMA4A

Column: NIHMS2135134-supplement-supplemental_dataset_5.xlsx-Dataset_S5-Unnamed_440
Genes (8): BACE2, FTH1, IFT25, IL33, PPP1R12C, SAP18, SSR3, TAPBP

Column: NIHMS2135134-supplement-supplemental_dataset_5.xlsx-Dataset_S5-Unnamed_441
Genes (8): ANXA4, EFEMP2, GLIPR2, PPFIBP1, PPP1CB, RBCK1, SPA17, THUMPD1

Column: NIHMS2135134-supplement-supplemental_dataset_5.xlsx-Dataset_S5-Unnamed_442
Genes (8): ANXA2, C19orf53, DAB2, LDLR, RBPJ, SSPN, SSR4, THOP1

Column: NIHMS2135134-supplement-supplemental_dataset_5.xlsx-Dataset_S5-Unnamed_443
Genes (8): ASTN1, CHCHD2, CREB5, CTSK, HNRNPM, KIAA1217, PMEPA1, RGS3

Column: NIHMS2135134-supplement-supplemental_dataset_5.xlsx-Dataset_S5-Unnamed_444
Genes (8): CDH11, DPYSL3, ENG, PCF11, PIK3R1, RBM3, RCN2, ZFYVE21

Column: NIHMS2135134-supplement-supplemental_dataset_5.xlsx-Dataset_S5-Unnamed_445
Genes (8): B4GALT1, BLVRA, DDX17, FAM114A1, FGFRL1, HNRNPAB, OLFM2, PCGF5

Column: NIHMS2135134-supplement-supplemental_dataset_5.xlsx-Dataset_S5-Unnamed_446
Genes (8): CD276, DYNLL1, EMP3, LMO4, MXRA7, POP7, RTL1, SLIT2

Column: NIHMS2135134-supplement-supplemental_dataset_5.xlsx-Dataset_S5-Unnamed_447
Genes (8): ARHGEF25, CSTB, IFI27L2, KLF10, MSRB3, NDUFB6, SHISAL1, TMEM88

Column: NIHMS2135134-supplement-supplemental_dataset_5.xlsx-Dataset_S5-Unnamed_448
Genes (8): CHID1, CMKLR2, GTF2B, NABP1, PFN1, RGS4, SLBP, WNK1

Column: NIHMS2135134-supplement-supplemental_dataset_5.xlsx-Dataset_S5-Unnamed_449
Genes (8): ANXA5, CARHSP1, CD47, FOSB, IL18R1, NFIL3, PSMD8, TPM1

Column: NIHMS2135134-supplement-supplemental_dataset_5.xlsx-Dataset_S5-Unnamed_450
Genes (8): COQ2, FKBP9, IER2, PEA15, PIAS1, SLC20A1, SMYD3, TRIM28

Column: NIHMS2135134-supplement-supplemental_dataset_5.xlsx-Dataset_S5-Unnamed_451
Genes (8): ITPRIP, MIDEAS, PTEN, RAN, SH3BGRL3, SRSF7, TAF10, XIRP1

Column: NIHMS2135134-supplement-supplemental_dataset_5.xlsx-Dataset_S5-Unnamed_452
Genes (8): ANKLE2, ARHGAP42, C1RL, COL9A3, ITPKC, PPDPF, TNC, VDAC3

Column: NIHMS2135134-supplement-supplemental_dataset_5.xlsx-Dataset_S5-Unnamed_453
Genes (7): ABL2, B3GNT2, COL8A2, DECR1, NAA38, NAV3, RPN2

Column: NIHMS2135134-supplement-supplemental_dataset_5.xlsx-Dataset_S5-Unnamed_454
Genes (8): CAVIN3, GPX8, H2AX, NFKBIZ, NME4, NOTCH2, PTPN2, RNF13

Column: NIHMS2135134-supplement-supplemental_dataset_5.xlsx-Dataset_S5-Unnamed_455
Genes (8): CKAP4, EAPP, ENAH, HEBP2, LIMA1, SRSF7, STRAP, ZC3H12A

Column: NIHMS2135134-supplement-supplemental_dataset_5.xlsx-Dataset_S5-Unnamed_456
Genes (8): IFITM1, MSC, RSU1, SCPEP1, SLC20A1, TRIM28, WTAP, ZMAT3

Column: NIHMS2135134-supplement-supplemental_dataset_5.xlsx-Dataset_S5-Unnamed_457
Genes (8): ACTB, CCR1, ERRFI1, FSTL1, LAGE3, LRRC59, SSTR2, STMN3

Column: NIHMS2135134-supplement-supplemental_dataset_5.xlsx-Dataset_S5-Unnamed_458
Genes (8): CFD, GPX4, IKBIP, JCAD, PSMA2, SEC11A, SEMA4C, SLC20A1

Column: NIHMS2135134-supplement-supplemental_dataset_5.xlsx-Dataset_S5-Unnamed_459
Genes (7): CA11, ETHE1, JUN, MXI1, PRRX1, SCLT1, SSR4

Column: NIHMS2135134-supplement-supplemental_dataset_5.xlsx-Dataset_S5-Unnamed_460
Genes (8): ATF6B, COL12A1, DUSP1, MMP19, MT1M, OSTC, SEPHS2, YIF1A

Column: NIHMS2135134-supplement-supplemental_dataset_5.xlsx-Dataset_S5-Unnamed_461
Genes (8): CCPG1, DRAP1, DUSP5, FHL3, IER3, ORMDL3, SYNE1, ZNF106

Column: NIHMS2135134-supplement-supplemental_dataset_5.xlsx-Dataset_S5-Unnamed_462
Genes (8): ATP5MC3, CILP, CRBN, MT2A, SELENOS, SUMO3, TRABD2A, YWHAH

Column: NIHMS2135134-supplement-supplemental_dataset_5.xlsx-Dataset_S5-Unnamed_463
Genes (8): CCL2, CD248, HSBP1, LMAN1, MGP, RBBP7, RRBP1, TANC2

Column: NIHMS2135134-supplement-supplemental_dataset_5.xlsx-Dataset_S5-Unnamed_464
Genes (8): CCN2, FIBIN, GALNT5, KTN1, MORF4L2, RHOBTB3, TBX15, VDR

Column: NIHMS2135134-supplement-supplemental_dataset_5.xlsx-Dataset_S5-Unnamed_465
Genes (8): ANG, BTN3A2, CYB5A, EIF1B, HSBP1, MYL12A, SDC1, TNFAIP6

Column: NIHMS2135134-supplement-supplemental_dataset_5.xlsx-Dataset_S5-Unnamed_466
Genes (8): ARHGAP21, FOXF2, MPHOSPH9, MT1A, PNPT1, TAX1BP3, VAMP2, VOPP1

Column: NIHMS2135134-supplement-supplemental_dataset_5.xlsx-Dataset_S5-Unnamed_467
Genes (8): AMD1, CSMD2, LIMA1, PODN, RIMKLB, TUBB2A, XRCC6, ZEB1

Column: NIHMS2135134-supplement-supplemental_dataset_5.xlsx-Dataset_S5-Unnamed_468
Genes (8): ADAM22, ANGPTL4, METRN, PHLDA2, PHTF2, PRDX2, RGS16, RPN2

Column: NIHMS2135134-supplement-supplemental_dataset_5.xlsx-Dataset_S5-Unnamed_469
Genes (8): FOSL2, GEM, MSN, RPS6KA2, RSAD2, TMED10, TNFSF10, TP53I3

Column: NIHMS2135134-supplement-supplemental_dataset_5.xlsx-Dataset_S5-Unnamed_470
Genes (8): EGLN3, ERH, FTL, G0S2, KRT10, NDFIP1, USP11, YWHAH

Column: NIHMS2135134-supplement-supplemental_dataset_5.xlsx-Dataset_S5-Unnamed_471
Genes (7): ARPC1B, COL5A1, NDRG1, NDUFA11, PLK2, TAGLN2, TMEM167A

Column: NIHMS2135134-supplement-supplemental_dataset_5.xlsx-Dataset_S5-Unnamed_472
Genes (7): C11orf24, C16orf89, CRABP2, DAZAP1, ECH1, EGFLAM, TMEM258

Column: NIHMS2135134-supplement-supplemental_dataset_5.xlsx-Dataset_S5-Unnamed_473
Genes (7): CDK2, ECHDC2, EGR3, IER5L, IKBIP, PARP10, SIMC1

Column: NIHMS2135134-supplement-supplemental_dataset_5.xlsx-Dataset_S5-Unnamed_474
Genes (7): ARID5B, GJA1, IFI27, PSMD1, PTGR3, SRGAP1, TMEM163

Column: NIHMS2135134-supplement-supplemental_dataset_5.xlsx-Dataset_S5-Unnamed_475
Genes (7): CNOT4, H2AZ2, HAS2, HES1, OSBPL9, PLEC, RCVRN

Column: NIHMS2135134-supplement-supplemental_dataset_5.xlsx-Dataset_S5-Unnamed_476
Genes (7): GABARAPL2, GSDMD, LPAR4, NMD3, PARK7, PLCXD3, ZNF524

Column: NIHMS2135134-supplement-supplemental_dataset_5.xlsx-Dataset_S5-Unnamed_477
Genes (7): ACTR2, ADAR, ANGPTL2, CEP126, CHD1, ITGA5, OSTC

Column: NIHMS2135134-supplement-supplemental_dataset_5.xlsx-Dataset_S5-Unnamed_478
Genes (7): ANXA2, DPM3, LSM7, MAFB, N4BP1, TAX1BP1, TGFB3

Column: NIHMS2135134-supplement-supplemental_dataset_5.xlsx-Dataset_S5-Unnamed_479
Genes (7): ARPC1B, ATP1A1, CCN1, CRTAP, GLIS2, ORC4, SPATA18

Column: NIHMS2135134-supplement-supplemental_dataset_5.xlsx-Dataset_S5-Unnamed_480
Genes (7): APOBEC3G, CDC42EP3, CTNNBIP1, IGSF10, PCYOX1, PTN, RASAL2

Column: NIHMS2135134-supplement-supplemental_dataset_5.xlsx-Dataset_S5-Unnamed_481
Genes (7): AXL, C1QTNF6, CCDC167, GSTA4, KLF6, MID1, P4HA3

Column: NIHMS2135134-supplement-supplemental_dataset_5.xlsx-Dataset_S5-Unnamed_482
Genes (7): HERPUD1, KRT7, NCR3LG1, NUPR1, PLIN3, PRDX6, SLC25A6

Column: NIHMS2135134-supplement-supplemental_dataset_5.xlsx-Dataset_S5-Unnamed_483
Genes (7): ATP6V0B, COLGALT1, HBP1, NEXN, PRKG1, TMEM237, VIT

Column: NIHMS2135134-supplement-supplemental_dataset_5.xlsx-Dataset_S5-Unnamed_484
Genes (7): DHRSX, HSPE1, ID1, KLF10, PCDHGA7, SERTAD3, SUN2

Column: NIHMS2135134-supplement-supplemental_dataset_5.xlsx-Dataset_S5-Unnamed_485
Genes (6): C14orf132, CRTC3, HSPA6, PTPRE, PXMP2, TMEM204

Column: NIHMS2135134-supplement-supplemental_dataset_5.xlsx-Dataset_S5-Unnamed_486
Genes (7): AK2, CEP170, CKB, NRXN2, PSMA3, SOX4, SRM

Column: NIHMS2135134-supplement-supplemental_dataset_5.xlsx-Dataset_S5-Unnamed_487
Genes (7): C1orf122, ELN, GPBP1, PBXIP1, RCN3, SPSB1, ZFPM2

Column: NIHMS2135134-supplement-supplemental_dataset_5.xlsx-Dataset_S5-Unnamed_488
Genes (7): AZI2, CDK2AP2, IGDCC4, OSBPL8, TIMMDC1, TIMP1, UFD1

Column: NIHMS2135134-supplement-supplemental_dataset_5.xlsx-Dataset_S5-Unnamed_489
Genes (7): EGR3, GALNT1, GNG2, HES1, NUP50, PLEKHO1, PRKCSH

Column: NIHMS2135134-supplement-supplemental_dataset_5.xlsx-Dataset_S5-Unnamed_490
Genes (7): ADGRA2, HPRT1, IL15RA, NDUFC2, TAMALIN, VCAM1, ZNFX1

Column: NIHMS2135134-supplement-supplemental_dataset_5.xlsx-Dataset_S5-Unnamed_491
Genes (7): CERCAM, CNTN4, EID1, GAS6, NR3C1, POLE3, PTPA

Column: NIHMS2135134-supplement-supplemental_dataset_5.xlsx-Dataset_S5-Unnamed_492
Genes (7): HAPLN3, HEXIM1, MT-ATP8, PRELP, PSMB3, RECK, SUSD2

Column: NIHMS2135134-supplement-supplemental_dataset_5.xlsx-Dataset_S5-Unnamed_493
Genes (7): ATP13A3, C1orf21, COL1A1, HNRNPU, IFI6, NIBAN2, NUDC

Column: NIHMS2135134-supplement-supplemental_dataset_5.xlsx-Dataset_S5-Unnamed_494
Genes (7): C6, DNAJB4, ID3, JTB, NCLN, POLG2, PRRX1

Column: NIHMS2135134-supplement-supplemental_dataset_5.xlsx-Dataset_S5-Unnamed_495
Genes (7): CNN3, IGFN1, PLSCR4, PPP2CB, PSMC1, RGS16, TNC

Column: NIHMS2135134-supplement-supplemental_dataset_5.xlsx-Dataset_S5-Unnamed_496
Genes (6): CISD2, GALNT13, IL11RA, SASH1, TPRKB, ZEB2

Column: NIHMS2135134-supplement-supplemental_dataset_5.xlsx-Dataset_S5-Unnamed_497
Genes (6): ARPC5L, COX17, CPVL, LDOC1, RAB13, TIMP3

Column: NIHMS2135134-supplement-supplemental_dataset_5.xlsx-Dataset_S5-Unnamed_498
Genes (5): EBF1, KDM6B, SERPINE1, TEX30, TRIOBP

Column: NIHMS2135134-supplement-supplemental_dataset_5.xlsx-Dataset_S5-Unnamed_499
Genes (6): AFAP1, GLG1, MLF2, PKM, SRSF5, TNFRSF8

Column: NIHMS2135134-supplement-supplemental_dataset_5.xlsx-Dataset_S5-Unnamed_500
Genes (6): GBP2, IER3, KCNK15, PCSK7, RAB24, UQCRQ

Column: NIHMS2135134-supplement-supplemental_dataset_5.xlsx-Dataset_S5-Unnamed_501
Genes (6): HNRNPH2, INTS6, SHARPIN, SNAI1, UXT, ZDHHC9

Column: NIHMS2135134-supplement-supplemental_dataset_3.xlsx-Dataset_S3-Filtered_DEGs_between_lung_fibroblasts_in_monoculture_or_co-cultured_with_each_breast_cancer_cell_type
Genes (1369): ABCA1, ABCA3, ABCA8, ABCC3, ABI3BP, ABTB3, ACKR4, ACO1, ACP3, ACP5, ACSS1, ACTA2, ACTC1, ACTN2, ACTR3B, ADA, ADAM19, ADAMTS1, ADAMTS10, ADAMTS12, ADAMTS14, ADAMTS15, ADAMTS2, ADAMTS4, ADAMTS8, ADAMTSL1, ADAMTSL2, ADAP1, ADAR, ADCY7, ADGRG1, ADM2, ADRB2, AGRN, AHR, AIRE, AKR1B1, AKR1B10, AKR1C1, ALDH1A1, ALDH1L2, ALDH2, ALDOC, ALK, ALPK2, ALPK3, ALPL, AMOT, AMPD3, ANGPT1, ANGPT2, ANGPTL1, ANGPTL2, ANGPTL4, ANGPTL6, ANK1, ANKRD13A, ANKRD18B, ANKRD35, ANKRD36, ANLN, AOX1, APBB1IP, APCDD1, APOBEC3B, APOBEC3F, APOBEC3G, APOE, APOL1, APOL2, APOL3, APOL6, ARHGAP11A, ARHGAP22, ARHGAP24, ARHGAP32, ARHGAP33, ARHGAP42, ARHGEF26, ARHGEF39, ARID5A, ARL5B, ARPC1A, ARRDC2, ASB1, ASIC3, ASPHD2, ASPM, ASPN, ATF3, ATP2A3, ATP2B4, ATP6V0E2, ATP7B, ATP8B1, ATPSCKMT, ATXN1, AURKA, AVIL, AXIN2, AZIN2, B2M, B3GALT1, B4GALT5, BAALC, BACH2, BAMBI, BATF2, BBC3, BCL2L11, BCL2L2-PABPN1, BCL7A, BDKRB2, BEND4, BEND6, BEX1, BEX4, BGN, BHLHE40, BICD1, BIRC5, BLM, BLZF1, BMAL1, BMAL2, BMF, BMP1, BMP2, BMP8A, BOC, BPGM, BRI3BP, BTN3A1, BTN3A2, BTN3A3, BUB1, BUB1B, C11orf96, C12orf56, C1QTNF1, C1QTNF2, C1QTNF6, C1R, C1S, C1orf21, C2, C21orf91, C2CD2, C3orf80, C5, C8orf34, C8orf88, CACNA1H, CACNA2D3, CADPS, CALHM5, CAMKK1, CAND2, CAPN3, CASP7, CASS4, CASTOR2, CBLB, CBS, CBX5, CCBE1, CCDC102B, CCDC117, CCDC120, CCDC141, CCDC152, CCDC154, CCDC171, CCDC18, CCDC68, CCDC85B, CCDC85C, CCL2, CCL5, CCN2, CCN4, CCNB1, CCNB2, CCND2, CD14, CD226, CD276, CD44, CD58, CD7, CD82, CDC20, CDC25C, CDCA2, CDCA3, CDCA7, CDCA8, CDH24, CDH4, CDK15, CDK18, CDKN2B, CDKN3, CDON, CDX1, CEACAM1, CEBPB, CELF2, CELSR3, CEND1, CENPA, CENPE, CENPF, CENPH, CENPI, CENPM, CENPW, CEP55, CERK, CFAP263, CFAP44, CFB, CFH, CFLAR, CH25H, CHAC1, CHAF1B, CHDH, CHI3L1, CHN1, CHRD, CHRNA1, CHSY1, CHTF18, CIMAP1B, CIROP, CIT, CKAP2, CKAP2L, CKMT2, CLDN1, CLDN11, CLDN7, CLEC3B, CLGN, CLMB, CMKLR2, CMPK2, CNKSR3, CNN1, CNNM2, CNRIP1, COL11A2, COL14A1, COL15A1, COL18A1, COL1A1, COL1A2, COL3A1, COL4A1, COL4A2, COL5A1, COL5A2, COL5A3, COL6A1, COL6A2, COL6A3, COL7A1, COL8A2, COLEC10, COQ2, CORIN, CORO2B, COTL1, COXFA4L2, CPNE7, CPQ, CPZ, CRACD, CRACR2B, CREB3L1, CREBRF, CRISPLD2, CRYL1, CSF2, CSRNP1, CTHRC1, CTNNAL1, CTRB1, CTRB2, CTSS, CXCL1, CXCL10, CXCL11, CXCL12, CXCL16, CXCL3, CXCL5, CXCL6, CYGB, CYSTM1, CYTH3, DAB2IP, DACT1, DBNDD1, DDIT3, DDIT4, DDIT4L, DDR1, DDX60, DDX60L, DEPDC1, DERA, DHFR, DHRS11, DHRS3, DHX58, DIAPH3, DIO2, DISC1, DISP3, DLGAP5, DLL1, DLL4, DMC1, DMKN, DNAJB9, DNASE2, DOCK9, DOK3, DOK5, DPF3, DPH6, DPP4, DPY19L2, DRAP1, DRAXIN, DSEL, DTNB, DTX3L, DTX4, DTYMK, DUSP16, DUSP2, DUSP8, DYRK2, E2F2, E2F8, EDN1, EDNRA, EEPD1, EFNB3, EGFL7, EGR2, EIF2AK2, ELF1, ELFN1, ELN, EME1, EMP2, ENPP1, ENPP2, EPB41L1, EPHB1, EPHB2, EPHX3, EPOP, EPSTI1, ERCC6L, ERLIN2, ERRFI1, ERVW-1, ESM1, ESPL1, ESPNL, ETV6, ETV7, F2RL2, FABP4, FADS2, FAH, FAM110A, FAM110B, FAM111B, FAM124A, FAM13C, FAM180A, FAM20B, FAM20C, FAM227A, FAM241A, FAM43A, FANCD2, FANCE, FAT3, FBLN1, FBLN2, FBXO32, FBXO36, FBXO6, FCGBP, FCRLA, FGD4, FGF10, FGF5, FGF7, FGFR3, FGL2, FHDC1, FHL2, FHOD3, FIBCD1, FILIP1L, FKBP5, FLNC, FLOT1, FLT1, FLT4, FMO3, FMOD, FNDC5, FOXD1, FOXM1, FOXQ1, FOXS1, FRMD5, FRMD8, FRMPD4, FRY, FST, FSTL3, FTCDNL1, FUCA1, FYN, FZD4, FZD8, G0S2, GAB1, GABBR2, GABRB1, GABRB3, GABRQ, GABRR2, GALM, GALNT15, GALNT16, GALNT6, GALNT9, GAMT, GAREM1, GAS2L3, GAS7, GBP1, GBP2, GBP3, GBP4, GBP5, GCNT4, GDF11, GDF15, GDF5, GDNF, GDPD2, GET1, GFPT2, GGTLC2, GIMAP2, GINS2, GINS3, GINS4, GJA3, GJD3, GLIPR1, GLIPR2, GLIS3, GLYATL1, GMPR, GNG3, GPAT3, GPC4, GPD1L, GPNMB, GPR85, GPRASP2, GPRC5B, GRB10, GREM2, GRIP2, GRK5, GRN, GRPR, GTPBP1, GTPBP2, GTSE1, GUCY1A1, GUCY1A2, GYG2, H1-0, H2AC6, H2AX, H2BC21, H2BC5, H3-7, HAPLN3, HAS1, HBP1, HDAC9, HECA, HELZ2, HERC4, HERC6, HES4, HEXA, HEXD, HEY1, HEYL, HIP1R, HIPK2, HIRIP3, HIVEP1, HJURP, HK2, HLA-A, HLA-B, HLA-C, HLA-E, HLA-F, HMGA1, HMGB2, HMGCS1, HMMR, HOXA2, HOXA3, HOXA5, HOXA7, HRH1, HROB, HSD17B2, HSPA12A, HSPA2, HSPA4L, HSPB6, HTRA3, ICAM1, ID3, IDO1, IER3, IFI16, IFI35, IFI44, IFI44L, IFI6, IFIH1, IFIT1, IFIT2, IFIT3, IFIT5, IFITM1, IFITM2, IFITM3, IFNB1, IFNE, IFNGR1, IGDCC4, IGF2, IGFBP2, IGFBP3, IGFBP6, IGFBP7, IGSF9B, IHO1, IL12RB1, IL15RA, IL16, IL17RE, IL18BP, IL18R1, IL1R1, IL1RAP, IL21R, IL23A, IL32, IL4I1, IL6, IL6R, INHBA, INMT, INSC, INSIG1, INSYN2B, IQGAP3, IQSEC3, IRAG1, IRAK2, IRF1, IRF2, IRF7, IRF9, ISG15, ISG20, ISLR, ITGA1, ITGA10, ITGA11, ITGA2, ITGA4, ITGA5, ITGA6, ITGA7, ITGA8, ITGAE, ITGB3, ITGB8, ITGBL1, ITIH3, ITIH5, ITM2B, ITPR2, ITPRIPL1, JADE1, JAG1, JAK2, JARID2, JCHAIN, JUNB, KAZN, KCNE4, KCNG1, KCNH2, KCNH5, KCNJ15, KCNK2, KCNMA1, KCNS3, KCNT2, KCNU1, KCTD15, KDM3A, KDM5B, KHDRBS3, KIAA1755, KIF14, KIF18B, KIF20A, KIF22, KIF26B, KIF2C, KIRREL3, KIT, KITLG, KLF4, KLF7, KLF9, KLHDC7B, KLHL13, KLHL24, KLHL27, KLHL3, KLHL33, KLHL38, KNL1, KPRP, KRT3, KRT34, KRT4, KRT79, KRTAP1-5, KRTAP4-12, LACC1, LACTB2, LAG3, LAMB1, LAP3, LGALS3BP, LGALS9, LGMN, LIFR, LIMD2, LIPA, LMCD1, LMNB1, LMNB2, LMO2, LOC102724200, LOC400499, LOC728743, LOX, LOXL2, LOXL3, LPAR1, LPAR3, LRRC32, LRRC4, LRRK2, LRRN3, LRRN4CL, LRRTM2, LSAMP, LSM4, LSP1, LTB4R, LUM, LY6E, LYPD3, LYST, LZTFL1, MACIR, MAFB, MAFK, MAG, MAMSTR, MAOB, MAP2K6, MAP3K1, MAP3K20, MAP3K8, MAPK8IP2, MARCHF3, MATN2, MCC, MCF2L, MCHR1, MCM2, MCM5, MCM6, MDGA1, MECOM, MEDAG, MEGF6, MEI1, MEIS1, MEST, MET, MFAP2, MFSD12, MGST2, MICB, MID1, MID2, MINAR1, MKX, MLKL, MLLT3, MLPH, MME, MMP11, MMP12, MMP14, MMP23B, MMP28, MOCS1, MOV10L1, MOXD1, MPP1, MPV17L, MRPS24, MSC, MSX2, MT1A, MT1E, MT1G, MT1M, MT2A, MTARC1, MTURN, MX1, MX2, MXD1, MXD3, MXI1, MXRA5, MYBL1, MYBPH, MYD88, MYEF2, MYH11, MYO1D, MYO1F, MYOC, MYPN, N4BP1, N4BP2L1, NAALADL2, NALCN, NAMPT, NCAM2, NCAPD2, NCAPG2, NCEH1, NCF2, NCKAP5, NCOA7, NDNF, NDP, NDRG1, NDUFAF8, NEFL, NEGR1, NEIL3, NEK10, NEK2, NEURL1B, NEURL3, NFIB, NFIL3, NFKBIA, NFKBIZ, NGF, NHLRC4, NID1, NKD1, NLGN3, NLN, NLRC5, NMI, NMUR1, NOCT, NOD2, NOTCH3, NOTUM, NOX4, NPAS2, NPC2, NPR3, NPTX1, NPY4R, NR3C2, NR4A1, NRGN, NRIP3, NRK, NRXN3, NSD2, NT5DC2, NTM, NTN4, NTNG1, NTNG2, NTSR1, NUAK2, NUDT1, NUDT11, NUF2, NXPH4, OAS1, OAS2, OAS3, OASL, ODC1, OLFM2, OLFML2B, OMG, OPTN, OSBP2, OTUD1, OTULINL, OXCT1, OXCT2, OXTR, P2RX6, P2RY11, P3H1, P4HA1, P4HA2, P4HA3, PAG1, PALM, PALM3, PALMD, PAMR1, PAPPA, PAPPA2, PAQR6, PARP10, PARP12, PARP14, PARP9, PATL1, PATL2, PBK, PBX1, PCBD2, PCDH1, PCDHA6, PCK2, PCLAF, PCOLCE2, PCSK1N, PCSK5, PDE1A, PDE1C, PDE5A, PDGFA, PDGFRB, PDGFRL, PDIA5, PEG10, PELI1, PEX5L, PFKFB3, PFKFB4, PGGHG, PGM2L1, PGM5, PHF11, PHOSPHO1, PIEZO2, PIF1, PIK3R3, PIMREG, PIP5KL1, PIWIL4, PKD1L2, PKDCC, PKIA, PKIB, PKMYT1, PKNOX2, PLA2G4C, PLA2G5, PLAAT2, PLAAT4, PLAT, PLCH2, PLCL1, PLCXD1, PLCXD2, PLCXD3, PLD1, PLEKHA6, PLEKHG1, PLK1, PLOD1, PLOD2, PLPP4, PLPPR4, PLSCR1, PLSCR4, PLXDC1, PLXDC2, PLXNA4, PLXNC1, PM20D2, PMAIP1, PMEPA1, PML, PNPLA5, PNPT1, PNRC1, POC1A, PODN, POGLUT2, POLQ, POLR1E, POLR2L, POLR3G, POPDC1, POSTN, POU2F2, PPAN, PPARGC1A, PPFIA3, PPFIA4, PPIC, PPM1K, PPM1L, PPP1R13L, PPP1R3G, PPP2R2B, PRCD, PRDM1, PRDM8, PRELP, PRICKLE1, PRKCA, PRKD2, PRKG1, PRKG2, PRMT2IP, PRR11, PRR16, PRR19, PRR5, PRRG4, PRRX1, PRSS12, PRSS23, PRUNE2, PSAT1, PSG1, PSG5, PSMB8, PSMB9, PSRC1, PSTPIP1, PTCH2, PTCHD4, PTGER4, PTGIR, PTGS2, PTPRE, PTTG1, QPRT, QRICH2, RAB20, RAB3A, RAB3B, RACGAP1, RADX, RALGPS2, RAMP1, RANBP3L, RANGAP1, RAPGEF4, RAPGEF5, RARB, RARRES2, RASA4B, RASL11A, RASL12, RDH5, REC8, REEP2, RELB, RENBP, RERG, REXO5, RFLNB, RFTN2, RGS20, RGS5, RHBDF2, RHEBL1, RIBC2, RICTOR, RIGI, RIN1, RIN2, RINL, RIPOR3, RNF122, RNF13, RNF149, RNF19B, RNF213, RNF39, RNFT2, RORA, RPL39L, RPS6KA2, RPS6KA6, RPSA, RRAD, RRM2, RSAD2, RSPO3, RTN4R, RTP4, RTTN, S100A3, S1PR5, SACK1D, SALL1, SALL4, SAMD10, SAMD11, SAMD9, SAMD9L, SAMHD1, SAPCD2, SAT1, SBSN, SCD, SCG2, SCML2, SCN2B, SCN7A, SCN9A, SCO2, SCX, SDC1, SDC2, SECTM1, SELENOP, SEMA3C, SEMA3D, SERPINB2, SERPINE2, SERPING1, SERPINH1, SERPINI1, SERTAD2, SEZ6L2, SFRP1, SFRP4, SGO2, SH2D4A, SH2D5, SH3KBP1, SHANK2, SHANK3, SHC2, SHC4, SHCBP1, SHFL, SIGLEC15, SIK1, SKA1, SLC14A1, SLC15A3, SLC15A4, SLC16A13, SLC16A14, SLC16A2, SLC16A6, SLC1A4, SLC1A7, SLC25A10, SLC25A28, SLC25A34, SLC29A3, SLC2A1, SLC2A13, SLC2A4RG, SLC2A6, SLC46A3, SLC4A4, SLC4A8, SLC5A3, SLC67A1, SLC6A15, SLC6A16, SLC6A6, SLC6A9, SLC7A14, SLC7A7, SLC8A2, SLCO5A1, SLFN12L, SLITRK6, SMAD1, SMOX, SMTNL1, SNAI1, SNAI2, SNAP25, SNCAIP, SNRNP25, SNTB2, SOD3, SORD, SORL1, SOX4, SP100, SP110, SPAG4, SPAG5, SPARC, SPARCL1, SPC24, SPC25, SPEG, SPHK1, SPOCK1, SPON2, SPTBN4, SPTBN5, SQOR, SRR, SSTR1, SSX2IP, ST3GAL5, STARD10, STARD4, STARD8, STAT1, STAT2, STC1, STEAP1, STEAP1B, STEAP2, STK38L, STMN1, STX1B, STX3, STXBP6, SULF1, SULT1C4, SUSD2, SUSD6, SUV39H1, SVEP1, SVIP, SYBU, SYN1, SYNM, SYT1, SYT7, TACC2, TACC3, TAF4B, TAF9B, TAGLN3, TAP1, TAP2, TAPBP, TBC1D8, TBCEL, TCEANC2, TCF7, TCF7L1, TCIM, TCN2, TDRD7, TEK, TENT5A, TES, TESMIN, TET2, TG, TGFB1, TGFB3, TGFBI, TGIF2, THBD, THBS2, THEMIS2, TIMP4, TIPE1, TK1, TLN2, TLR3, TM4SF1, TMCO4, TMEM100, TMEM106C, TMEM130, TMEM132A, TMEM140, TMEM143, TMEM168, TMEM176A, TMEM176B, TMEM217, TMEM255A, TMEM26, TMEM268, TMEM273, TMEM37, TMEM45A, TMEM51, TMEM62, TMEM86A, TMSB15A, TMT1A, TMT1B, TNFAIP3, TNFAIP6, TNFRSF10D, TNFRSF11A, TNFRSF11B, TNFRSF18, TNFRSF1B, TNFRSF8, TNFSF13B, TNFSF4, TNFSF9, TNIP1, TOP2A, TOP3B, TOX, TP53I11, TPST2, TRANK1, TREH, TRHDE, TRIB1, TRIB3, TRIM14, TRIM21, TRIM22, TRIM38, TRIM47, TRIM5, TRIM55, TRIM69, TRIP13, TRMT9B, TRNP1, TROAP, TRPA1, TRPC4, TSC22D1, TSC22D3, TSFM, TSKU, TSPAN11, TSPAN9, TSSK3, TTC21A, TTC39B, TTC9, TUBA1B, TXNIP, TXNRD1, TYMP, TYMS, TYRP1, UBA7, UBE2L6, UBE2S, UCN2, UHRF1, ULBP3, UNC13A, UNC5B, UNC5C, UNC93B1, USP18, VASH2, VCAM1, VEGFA, VGF, VGLL3, VLDLR, VPS37D, VSTM4, VWA7, WARS1, WDR62, WDR76, WHRN, WIPI1, WNK4, WNT16, WNT5A, WSCD1, WWC1, XAF1, XBP1, XIRP1, XKR5, YPEL2, ZBTB20, ZBTB21, ZBTB32, ZBTB46, ZBTB5, ZC3H12A, ZC3HAV1, ZDHHC23, ZFP92, ZFPM1, ZHX2, ZMYND15, ZNF165, ZNF217, ZNF350, ZNF385A, ZNF391, ZNF460, ZNF469, ZNF474, ZNF503, ZNF624, ZNF730, ZNF836, ZNFX1, ZSWIM5
